Paper: PMC7028019
Gene lists read by software from the paper's tables and supplementary files (Rummagene). Names were converted to human gene symbols, whatever the organism studied; row order is not kept.

Column: EJHF-22-70-s001.docx-0-Gene
Caption: differentially expressed proteins in patients with HF is shown in the online supplementary Figure **S1**  Figure S1. Schematic of the proteomic workflow to discover significant differentially expressed proteins in patients with heart failure. Figure S2. Heatmap showing the expression profiles of 97 significant differentially expressed proteins in comparing between both heart failure groups. Table S1. List of significant differentially expressed proteins with properties in patients with heart failure  Click here for additional data file
Genes (97): ABCA13, ADAMTSL1, ADSS1, ALDH9A1, ANXA6, AP1S3, ATP8B4, AVIL, C1QB, CASP4, CCNB3, CHD4, COL6A1, CPNE2, CWF19L1, CYRIB, DDX21, DDX5, DLD, DNAH1, DNAH8, DNAJC7, DYSF, EIF3K, EXOC1, EXOC7, FBN1, FIP1L1, FKBP3, FRMD7, GGCT, GLO1, GNAS, GNB4, GP1BA, GSTM5, HNRNPM, HPCAL1, HSDL2, HSPA1L, HSPB6, IK, MAGEB3, MASP1, MCM4, MCOLN3, MGST3, MMP9, MST1, MTSS2, MYD88, NBEAL1, NBEAL2, NECAB1, NSFL1C, NUP98, NXF2, P4HA1, PCBD1, PF4, PIK3R3, PLXNA3, POTEI, PPP1R14B, PRPF4, PSMD7, PTK2, PYGL, RAB39B, RGS10, RPL22, RPL4, RPS23, RPS25, SCPEP1, SLC25A4, SMC1A, SOWAHC, SPAG5, SRM, STAT1, STOML2, SUPT4H1, TEP1, TMEM167A, TMPO, TMX3, TMX4, TRAK1, TTC21A, TXNRD1, UBE2D3, UBE2L6, UGGT1, WDR1, ZAP70, ZNF789

Column: EJHF-22-70.nxml--Gene
Caption: corresponded to a total of 57 718 peptides at FDR of 1% using two‐dimensional (**2**)  List of significant differentially expressed proteins with a fold change more than 10 in comparisons between both heart failure groupsCPNE2DNAJC7DYSFFRMD7MMP9MCOLN3NUP98DDX21FAM49BPPP1R14BRGS10TRAK1SUPT4H1
Genes (13): CPNE2, CYRIB, DDX21, DNAJC7, DYSF, FRMD7, MCOLN3, MMP9, NUP98, PPP1R14B, RGS10, SUPT4H1, TRAK1
